Gene lists read by software from the paper's tables and supplementary files (Rummagene). Names were converted to human gene symbols, whatever the organism studied; row order is not kept.

Genes (8): AHR FOXN1 NF1 NRF1 PPARA SP1 ZBTB14 ZP4
Column: 1471-2164-12-365.nxml--TF_Module_Family
Caption: factors (NR2F/COUP-TF) and peroxisome proliferator-activated receptor (PPAR) were over-represented within AhR enriched regions (Table **3**)  Significantly over-represent transcription factor module families in TCDD-induced AhR enriched regionsaAHRSP1HIFE2FZBPNRF1ZF5NF1NR2FEGRPPARRXRWHN

Paper: PMC3160422
